Paper: PMC10585170
Source: Rummagene, which extracts columns of genes from supplementary tables. Genes are given as human symbols even where the study used another organism, and not in the table's order.

Column: Table_2.xlsx-string_interactions-node1; Table_2.xlsx-string_interactions-node2; Table_2.xlsx-string_node_degrees-node
Caption: genes ( Figures 5A, B ), and details of the PPI were listed in **Table S2**  Click here for additional data file
Genes (38): ABL1 AXIN1 AXIN2 CAMK2A CAMK2B CCNA2 CCNB1 CCNB2 CCND1 CCND2 CCNE1 CCNE2 CDKN1B CDKN2B CTBP2 CTNNB1 E2F1 E2F3 FZD2 FZD8 FZD9 GLI2 GLI3 LEF1 LRP5 MCM6 PLCB4 PLK1 PORCN PRKCB PRKCG PTCH1 SMAD4 SMO TCF3 TCF7L2 TFDP1 WNT5A
